Paper: PMC4700473
Source: Rummagene, which extracts columns of genes from supplementary tables. Genes are given as human symbols even where the study used another organism, and not in the table's order.

Column: srep18652-s2.xls-Sheet1-Unnamed_0
Caption: Supplementary Table S2
Genes (124): ABAT, ADCY2, AFF3, AMFR, AP1S2, ARHGAP20, C11orf87, CCDC82, CDK17, CEP41, CFL2, CLASP1, CLASP2, CLIC4, CLIP2, CNEP1R1, CNN3, COPS8, CORO1C, CRHBP, CRKL, CTNND2, CYTH3, DCUN1D4, DENND5A, DENND5B, DIXDC1, DLC1, DNAJB5, DOCK4, DPY19L1, DTNA, DZIP1, EGLN1, ELAVL2, FAM8A1, FAT3, FBXW11, FEZ2, FHL1, FIGN, FRMD4A, GABBR2, GIT2, GJC1, GPM6A, GPR158, IP6K1, JAZF1, LHFPL6, LPIN1, LRP1B, MAP2, MARCKS, MBLAC2, MMD, MMD2, MPRIP, NAP1L5, NDN, NEK9, NIN, NOVA1, NPTX1, NR3C1, NYAP1, OSTM1, PAIP2, PAK5, PHF21B, PHLDB1, PIKFYVE, PKD1, PLCL1, PLEKHM3, PLPPR4, PPM1E, PPM1F, PPP1R18, PPP1R9B, PRKACB, PRKAR1A, PSIP1, RAPGEF2, RASSF8, RBFOX2, RBFOX3, RBSN, RECK, REEP1, RELN, RGL1, RUSC2, SASH1, SEC61A2, SEMA6D, SERINC1, SGCE, SLC39A14, SLC6A1, SLF2, SLITRK1, SNAP25, SPAG9, ST3GAL2, SYDE1, SYNJ1, TAOK3, TCP11L1, TLN2, TMEFF2, TRIL, USP27X, VAT1L, WASF3, WIPF1, ZCCHC24, ZDHHC17, ZEB1, ZEB2, ZFPM2, ZFTA, ZIC3, ZNF423
